Gene lists read by software from the paper's tables and supplementary files (Rummagene). Names were converted to human gene symbols, whatever the organism studied; row order is not kept.

Genes (14): ABCC1, ADAR, CACNA2D4, COL3A1, EEPD1, FRMD6, ITGA9, MAGEA8, PACSIN2, PCDHGA4, SNAP29, TMEM231, TNRC6A, UBE2D1
Column: 13293_2024_588_MOESM3_ESM.xlsx-male_blood-Unnamed_281

Genes (14): CCDC93, FKBP9, ITPR1, MBD6, MPRIP, MVK, NETO2, PLEKHM3, SCUBE2, SPARC, TC2N, UBE4A, VLDLR, ZDHHC18
Column: 13293_2024_588_MOESM3_ESM.xlsx-male_blood-Unnamed_282

Genes (14): AKAP12, CIROZ, COL1A1, HNRNPM, ITPR2, KCTD12, MSI2, PDAP1, PYGO2, RAB11FIP2, RGP1, TNPO1, UGT1A8, ZNF35
Column: 13293_2024_588_MOESM3_ESM.xlsx-male_blood-Unnamed_283

Genes (14): ANKIB1, BRI3BP, COL1A2, GTPBP2, IVL, MED12L, NUCLEOLIN, PHLDA1, SEC24C, SLC25A21, TEX261, ZFP91, ZNF37A, ZNF623
Column: 13293_2024_588_MOESM3_ESM.xlsx-male_blood-Unnamed_284

Genes (14): ADCYAP1, COL4A2, DDX5, KAT6A, KCMF1, KCNC4, NDUFAF6, NDUFB5, PPM1F, RHEBL1, SBNO2, SLC16A14, TRIQK, VHL
Column: 13293_2024_588_MOESM3_ESM.xlsx-male_blood-Unnamed_285

Genes (14): CCDC43, FBN1, KMT2D, KPNA5, LIN7C, MDC1, MTA3, OAZ1, OSMR, RC3H1, SACM1L, TTC39B, ZNF347, ZNF707
Column: 13293_2024_588_MOESM3_ESM.xlsx-male_blood-Unnamed_286

Genes (14): ARHGEF9, CCDC71L, CCNG1, KDM4A, LCP1, MAPRE1, NAA10, OXA1L, POGK, PRKDC, PRRC1, SERINC1, ZNF367, ZNF554
Column: 13293_2024_588_MOESM3_ESM.xlsx-male_blood-Unnamed_287

Genes (14): ARCN1, CAV1, FBXO45, KCTD16, KDM2A, LGALS1, LTBP4, NUP93, OXTR, PGBDF, RAD21, SH2D5, TMEM216, ZNF620
Column: 13293_2024_588_MOESM3_ESM.xlsx-male_blood-Unnamed_288

Genes (14): ABL2, AMOT, DYRK3, EDEM1, FURIN, GGT7, HIPK1, HOMEZ, LLGL2, MTRF1L, SNAI2, TRIM2, XPO7, ZC4H2
Column: 13293_2024_588_MOESM3_ESM.xlsx-male_blood-Unnamed_289

Genes (14): ACTG1, ARHGAP29, B4GALNT4, CUL4B, LNPEP, MYOZ3, NCOA6, PAFAH1B2, SEMA3E, SLC30A7, TMEM65, UNC5B, USP6NL, ZDBF2
Column: 13293_2024_588_MOESM3_ESM.xlsx-male_blood-Unnamed_290

Genes (14): ADK, ASPNAT, CACHD1, CD59, EMC1, KHSRP, LOX, LZTFL1, OTUD1, PCMT1, PGBD1, USP54, XIAP, ZBTB5
Column: 13293_2024_588_MOESM3_ESM.xlsx-male_blood-Unnamed_291

Genes (14): EIF3A, EPG5, FAM219A, KIF1B, LMNB1, LRP5, OGT, ORAI2, PCNT, PREB, SLC16A9, TRIM23, TRPV3, ZHX1
Column: 13293_2024_588_MOESM3_ESM.xlsx-male_blood-Unnamed_292

Genes (14): AGO4, ANKRD52, ARF6, CUL9, EIF3B, EPS15L1, G3BP1, GPBP1, LRPAP1, PIP4K2A, REEP3, RPS19, ZDHHC8, ZMPSTE24
Column: 13293_2024_588_MOESM3_ESM.xlsx-male_blood-Unnamed_293

Genes (14): ATP12A, ATP6V1C1, CPNE3, DCUN1D4, EEF1D, EIF4G3, FOXK1, GPSM2, HIPK1, IRF9, LSS, NSUN3, PEX26, PKM
Column: 13293_2024_588_MOESM3_ESM.xlsx-male_blood-Unnamed_294

Genes (14): ABCC3, BNIP3, CEP63, CES4A, DDX17, IPMK, MXD1, MYH9, PPP1CC, SLC35D1, STRIP2, ZNF106, ZNF414, ZNF740
Column: 13293_2024_588_MOESM3_ESM.xlsx-male_blood-Unnamed_295

Genes (14): ATG16L1, CCNE2, CEP68, CREBL2, HELB, MCOLN2, NUP43, OSBPL8, PPP1R10, RBM20, SLC19A2, SMAD9, ZFP36L1, ZSWIM4
Column: 13293_2024_588_MOESM3_ESM.xlsx-male_blood-Unnamed_296

Genes (14): BCL9L, CALM2, CYB561D1, DDX21, ENTREP3, JUN, MAP1B, MRPL34, PIM3, PRKAA1, PSME4, SUV39H2, VPS37C, ZNF7
Column: 13293_2024_588_MOESM3_ESM.xlsx-male_blood-Unnamed_297

Genes (14): BRD2, CALU, CASP7, CHAMP1, LRRC58, MANEA, MAP2, MFHAS1, MRPL37, PRKAR2A, RPRD2, STAG2, SYK, ZNF850
Column: 13293_2024_588_MOESM3_ESM.xlsx-male_blood-Unnamed_298

Genes (14): CASP8, IL1RN, LAX1, MAP2K6, MBNL1, NCOA2, NREP, NUP50, PILRB, PKD1, SMG6, YIPF6, ZBED5, ZNF768
Column: 13293_2024_588_MOESM3_ESM.xlsx-male_blood-Unnamed_299

Genes (14): BICD2, CASP6, CRY2, CSPP1, EFTUD2, FZR1, GLI3, MCC, PPARA, PSEN1, SNU13, TAP2, VAPB, ZNF460
Column: 13293_2024_588_MOESM3_ESM.xlsx-male_blood-Unnamed_300

Genes (14): AKIRIN1, CSTF2, GRN, KIF13B, MAGED1, ME1, MORF4L1, OXR1, PEX2, PSMC4, SLC7A1, SOCS7, TAOK2, VCPIP1
Column: 13293_2024_588_MOESM3_ESM.xlsx-male_blood-Unnamed_301

Genes (14): CDKN1B, DDB1, ESYT1, GGCX, ITM2B, KMT2B, MAP3K4, PAK1, PSIP1, PSMD2, ZDHHC9, ZFYVE21, ZNF703, ZNF844
Column: 13293_2024_588_MOESM3_ESM.xlsx-male_blood-Unnamed_302

Genes (14): BAG4, EEF1A1, LARP1, MEST, MFAP3L, PCNX2, PRDM1, QSOX1, RECQL5, SLC38A11, SOX4, TMEM233, ULBP1, WDR6
Column: 13293_2024_588_MOESM3_ESM.xlsx-male_blood-Unnamed_303

Genes (14): APOL1, COL18A1, EP300, HIPK3, ICE1, MFAP4, MYPOP, RAD23B, SIRT5, ST8SIA6, STMN2, VIM, WTAP, XRN2
Column: 13293_2024_588_MOESM3_ESM.xlsx-male_blood-Unnamed_304

Genes (14): BRD9, COBLL1, EEF1A2, EPAS1, MGST1, MINK1, PABPC3, PRRG4, RALGDS, SELENOH, SH3PXD2A, SLC35A3, UCHL5, ZNF860
Column: 13293_2024_588_MOESM3_ESM.xlsx-male_blood-Unnamed_305

Genes (14): BMPR2, BRD4, CELF1, CTIF, CXCL9, EYA1, FNDC3A, INPPL1, LRBA, MYPOP, NAPRT, RPE, RSPH3, ULK2
Column: 13293_2024_588_MOESM3_ESM.xlsx-male_blood-Unnamed_306

Genes (14): ATP5MJ, BAHD1, BMP7, CD2AP, CDC25A, FBXO46, FKTN, MN1, RPS6KA3, SLC25A33, SMURF1, TBKBP1, ZNF669, ZNF772
Column: 13293_2024_588_MOESM3_ESM.xlsx-male_blood-Unnamed_307

Genes (14): DDI2, FBXL19, FDX1, IGF2BP1, KIF1B, KNSTRN, KPNA6, MTCP1, OGA, RNF40, SH3KBP1, SRSF2, TGFBR3, UQCRB
Column: 13293_2024_588_MOESM3_ESM.xlsx-male_blood-Unnamed_308

Genes (14): CCND2, CYB5R5, DNAJC14, FKBP8, GABPB1, GATD3, LRRC27, MYLK, NDUFS1, SLC6A8, SPARC, TBX3, TNRC6B, ZC3H11A
Column: 13293_2024_588_MOESM3_ESM.xlsx-male_blood-Unnamed_309

Genes (14): AARS1, CSRNP1, GPI, GPSM1, HMGA1, HMGA2, ITPRIPL2, LGSN, MTCH1, MYO6, NCR3LG1, POGZ, TCF3, UBAP2L
Column: 13293_2024_588_MOESM3_ESM.xlsx-male_blood-Unnamed_310

Genes (14): CHURC1-FNTB, GPATCH8, MAP6, MYO9B, NIPBL, NR3C1, SFPQ, SORBS1, TGFB1, TPR, YARS1, ZBTB5, ZNF566, ZNF580
Column: 13293_2024_588_MOESM3_ESM.xlsx-male_blood-Unnamed_311

Genes (14): ABCA1, CXCL3, DIPK1B, HDAC9, KDM6B, MFN1, NAIP, NUP153, POLR1A, RAVER2, UBTF, UNKL, ZNF716, ZNF746
Column: 13293_2024_588_MOESM3_ESM.xlsx-male_blood-Unnamed_312

Genes (14): ABCB6, C15orf40, FLT3LG, GGA3, GPRIN1, GTF2A1, MMP3, NARF, NRCAM, NUBP1, PGAM5, TEAD1, ZNF711, ZSWIM9
Column: 13293_2024_588_MOESM3_ESM.xlsx-male_blood-Unnamed_313

Genes (14): ECPAS, ENPP2, FKBP15, GPR137, GTF2H3, LENG8, MDFIC, MMP9, NDN, NPTN, POC1A, PRRC2A, RAB43, TSPAN3
Column: 13293_2024_588_MOESM3_ESM.xlsx-male_blood-Unnamed_314

Genes (13): ARFRP1, ASMT, BMP1, BRPF3, C21orf58, DDX39B, HDLBP, JAM3, NEFM, QSER1, SERPINB7, SYNE1, TIPE1
Column: 13293_2024_588_MOESM3_ESM.xlsx-male_blood-Unnamed_315

Genes (13): AFF2, CDC25B, FXR1, HEXB, HIPK2, HTATIP2, MIMS2, NFYB, OLIG2, PLA1A, RABL6, U2SURP, ZNF706
Column: 13293_2024_588_MOESM3_ESM.xlsx-male_blood-Unnamed_316

Genes (13): BMPER, C3orf52, CALCOCO2, CD59, CDH1, DENND5A, FAM193B, HAPSTR1, HMGCS1, KHNYN, NNMT, TAF15, UNK
Column: 13293_2024_588_MOESM3_ESM.xlsx-male_blood-Unnamed_317

Genes (13): CDC7, DNAJA1, LDLR, MBOAT2, NDRG1, NOS3, STRN3, TSC22D1, UBQLN1, USP24, YIPF6, ZHX1, ZNF347
Column: 13293_2024_588_MOESM3_ESM.xlsx-male_blood-Unnamed_318

Genes (13): ACSBG1, ALDH7A1, CENPF, DDIT4, FGD4, HLA-DQB1, IDS, MATCAP2, NADK2, NPTX1, PIP5K1A, PRMT5, TNPO2
Column: 13293_2024_588_MOESM3_ESM.xlsx-male_blood-Unnamed_319

Genes (12): CSAD, CUL3, GPSM2, IGF2, LARP1, MYEF2, NT5E, PIK3R3, SEC23A, SLFN13, TNRC6A, WDR20
Column: 13293_2024_588_MOESM3_ESM.xlsx-male_blood-Unnamed_320

Genes (13): AKT1, APH1A, APOBEC3A, CGGBP1, DENND5B, HAUS2, HERPUD1, IL6ST, KPNB1, RCAN2, ROR1, SF3B3, SYNCRIP
Column: 13293_2024_588_MOESM3_ESM.xlsx-male_blood-Unnamed_321

Genes (13): ATXN7L3B, CBX5, CNN1, DDX17, ERRFI1, IRF4, OAZ1, OGG1, PHC2, RDH11, TADA2B, TMEM126B, USO1
Column: 13293_2024_588_MOESM3_ESM.xlsx-male_blood-Unnamed_322

Genes (13): CDYL2, CRIP1, HYOU1, ITGA5, ITGAV, JUN, KLF3, MPDZ, PCSK6, PPIE, SLC6A15, SRRM2, TNFRSF11B
Column: 13293_2024_588_MOESM3_ESM.xlsx-male_blood-Unnamed_323

Genes (13): ACOT13, AMBP, ANK2, APTX, CORO1C, KIF5B, OR3A2, PBX2, POLQ, PWWP2A, SIGLEC5, TNFRSF12A, ZSCAN29
Column: 13293_2024_588_MOESM3_ESM.xlsx-male_blood-Unnamed_324

Genes (13): ATM, BHMT, BRSK2, HECTD1, LRCH1, NFAT5, OXTR, SLC25A3, SMAD9, UBR5, UGP2, ZNF362, ZNF865
Column: 13293_2024_588_MOESM3_ESM.xlsx-male_blood-Unnamed_325

Genes (13): ARMCX3, BBC3, CEBPG, COL16A1, ENDOV, LATS1, LETM2, MBNL1, PAFAH1B2, PSMD8, RNF19A, SDE2, TCFL5
Column: 13293_2024_588_MOESM3_ESM.xlsx-male_blood-Unnamed_326

Genes (13): AMER2, CDH18, DCN, DUSP11, DYRK1B, MAN1A1, MBD3, MCM4, MYOF, NDUFS1, NES, SERPINE1, VAMP4
Column: 13293_2024_588_MOESM3_ESM.xlsx-male_blood-Unnamed_327

Genes (13): FKBP4, FRS2, JARID2, MDM2, NOLC1, PIGO, RANBP6, RNF103, SERPINB2, SLC38A2, STX12, WASL, YTHDF3
Column: 13293_2024_588_MOESM3_ESM.xlsx-male_blood-Unnamed_328

Genes (13): AFG3L2, CNTN4, FADS2, FASN, FLT4, HINFP, IQGAP1, MAP3K1, PDE3B, PTP4A1, RBFOX1, RC3H1, TMEM97
Column: 13293_2024_588_MOESM3_ESM.xlsx-male_blood-Unnamed_329

Genes (13): DVL1, FUT4, GIT1, GTPBP1, IRAK1, KMT2A, MAP4K4, MBTD1, PDGFRB, SF3A3, SLC38A9, SPIB, STAT3
Column: 13293_2024_588_MOESM3_ESM.xlsx-male_blood-Unnamed_330

Genes (13): CNIH4, COX7C, ENSA, GRN, HLF, MXI1, NDRG3, PDZK1, SLC30A5, SNRK, SWSAP1, UBE3C, YWHAQ
Column: 13293_2024_588_MOESM3_ESM.xlsx-male_blood-Unnamed_331

Genes (13): ABL2, CPSF1, CREM, DICER1, DNASE2, LUM, MYO1D, PEX13, RAC3, RNF43, SF3B2, TRAM2, ZNF714
Column: 13293_2024_588_MOESM3_ESM.xlsx-male_blood-Unnamed_332

Genes (13): ACTG1, APP, CDK14, CKS1B, CYB561D2, FOSL2, GANAB, HLF, MYO5A, NUDT1, PHACTR2, TMEM248, TNPO2
Column: 13293_2024_588_MOESM3_ESM.xlsx-male_blood-Unnamed_333

Genes (13): ACVR1, CARM1, CREM, CRKL, FSTL1, ITPKB, LRRC8D, NBN, PCSK6, PIK3C2B, SAP18, TSC22D2, VPS36
Column: 13293_2024_588_MOESM3_ESM.xlsx-male_blood-Unnamed_334

Genes (13): AP2B1, CCDC80, CSNK1E, DDX46, EXOC3, KIF1A, NAP1L4, NFYC, PITX1, PKD2, PPP2CA, TXNDC12, UBR7
Column: 13293_2024_588_MOESM3_ESM.xlsx-male_blood-Unnamed_335

Genes (13): AGT, ANAPC7, ARMC1, EEF1D, F2R, MGLL, NPAT, PKNOX1, PMCH, PPIF, SMG7, STK25, TTN
Column: 13293_2024_588_MOESM3_ESM.xlsx-male_blood-Unnamed_336

Genes (13): ACO1, ANPEP, ARMCX4, ATP6V1H, DNAJC8, EIF3D, EZR, ORC5, PLEC, PRM2, SEC61A2, TELO2, ZNF24
Column: 13293_2024_588_MOESM3_ESM.xlsx-male_blood-Unnamed_337

Genes (13): BIRC2, BOD1L2, BRWD1, BTAF1, FNDC3A, KLHL21, LAIR1, MOB1A, NFE2L1, PAFAH1B3, PLRG1, PTPRS, SF3A2
Column: 13293_2024_588_MOESM3_ESM.xlsx-male_blood-Unnamed_338

Genes (13): BIRC3, CAPRIN1, KIF14, KIF18B, LGR4, MED21, NISCH, PFDN2, PLXNB1, RAB3GAP1, RXRA, TET2, UPF1
Column: 13293_2024_588_MOESM3_ESM.xlsx-male_blood-Unnamed_339

Genes (13): APC, BMAL1, DNAJA4, HNRNPDL, KDM2A, KLHL28, MYL9, PGD, PMAIP1, RPL13A, RXRA, TXNL1, ZNF91
Column: 13293_2024_588_MOESM3_ESM.xlsx-male_blood-Unnamed_340

Genes (13): ABCC5, ASPH, CES2, NBEAL2, P2RX7, PIGG, PIK3C2A, PLXNA3, PRRC2B, PRRX1, SBF1, SMG1, TM9SF2
Column: 13293_2024_588_MOESM3_ESM.xlsx-male_blood-Unnamed_341

Genes (13): AVL9, BCAT1, BTBD2, CDH11, KCNMB1, LRPPRC, NMT2, PIK3C2B, POLR2D, SSRP1, ST6GALNAC6, ZCCHC2, ZNF775
Column: 13293_2024_588_MOESM3_ESM.xlsx-male_blood-Unnamed_342

Genes (13): ADNP2, BCOR, BMP2, FBN2, KIF1B, NPLOC4, POU2F1, PPA1, RPL8, SUPT6H, TRAP1, WNT2B, ZMYM4
Column: 13293_2024_588_MOESM3_ESM.xlsx-male_blood-Unnamed_343

Genes (13): CTSA, DST, MAP7D1, NCDN, POP7, PPP2R2C, PPP6R1, PRPF8, RBM12, SEMA4C, SLC28A2, THBS2, YAP1
Column: 13293_2024_588_MOESM3_ESM.xlsx-male_blood-Unnamed_344

Genes (13): ARFRP1, ARHGAP17, ASPHD1, DDR1, ELF2, ETFDH, FAM168A, IPO9, MAX, PPP2CB, PPP3R1, WDTC1, ZNF134
Column: 13293_2024_588_MOESM3_ESM.xlsx-male_blood-Unnamed_345

Genes (13): AP3S2, CALD1, FBXO22, GOLGA2, LARP4, MGA, NDC1, PNPO, PPP3R1, SRGN, TTC9, ZBTB48, ZKSCAN1
Column: 13293_2024_588_MOESM3_ESM.xlsx-male_blood-Unnamed_346

Genes (13): ATP6V1B2, C2CD2, CALCOCO2, CAPN2, CEP55, CLASP1, IQCC, PKN2, PRKAA1, SCN2B, TMED7-TICAM2, ZNF282, ZNF318
Column: 13293_2024_588_MOESM3_ESM.xlsx-male_blood-Unnamed_347

Genes (13): ASF1B, CAV2, CFLAR, ELP2, IRS4, KHNYN, PRKACA, R3HDM2, RAD51D, RIPK1, TOP3A, TVP23B, ZMPSTE24
Column: 13293_2024_588_MOESM3_ESM.xlsx-male_blood-Unnamed_348

Genes (13): IMP3, LARP1, LARP7, NAPA, NCOA4, PAG1, PCGF3, PIWIL1, PKIA, PTOV1, REV3L, ROCK2, SCARB2
Column: 13293_2024_588_MOESM3_ESM.xlsx-male_blood-Unnamed_349

Genes (13): ADNP, ENTPD6, HS3ST1, LDLR, MIER2, PECR, PKN1, PNISR, PRMT5, RBM41, RIOK3, RORA, RPS28
Column: 13293_2024_588_MOESM3_ESM.xlsx-male_blood-Unnamed_350

Genes (13): AGO1, ALKBH5, ASH1L, CAPN5, CD2BP2, CD47, GIPC1, PPP1R9A, PRKX, RRP1, SC5D, WSB1, ZFYVE26
Column: 13293_2024_588_MOESM3_ESM.xlsx-male_blood-Unnamed_351

Genes (13): AGO2, ATP6V1D, CLTC, COXFA4L2, F2RL2, GLYAT, HIF1AN, KPNA6, LMBR1L, PFKL, PRNP, SRSF1, ZBTB18
Column: 13293_2024_588_MOESM3_ESM.xlsx-male_blood-Unnamed_352

Genes (13): AGO3, CLDN16, CMC2, COL5A2, DEPDC1B, FGF12, HYOU1, PRPS1, RASGRP3, RASL10B, RBM7, RNF220, SRSF6
Column: 13293_2024_588_MOESM3_ESM.xlsx-male_blood-Unnamed_353

Genes (13): COL6A1, FOXS1, GMEB1, GRIN2B, KDM5B, KLHL26, KLHL42, LTAP1, PSG2, RALGAPB, SET, SMARCA1, TRIAP1
Column: 13293_2024_588_MOESM3_ESM.xlsx-male_blood-Unnamed_354

Genes (13): COL12A1, LZTR1, MED1, OSBPL3, PHTF2, POMK, PSG3, RPRM, SEMA4F, SNTB2, TAOK1, VTA1, WDR3
Column: 13293_2024_588_MOESM3_ESM.xlsx-male_blood-Unnamed_355

Genes (13): AKAP6, CRYZ, DYNLL2, FGFR1, FKBP10, GPATCH2L, PAIP2B, PSG6, RALGAPA2, SKP1, SLC27A4, SOX9, SZRD1
Column: 13293_2024_588_MOESM3_ESM.xlsx-male_blood-Unnamed_356

Genes (13): ARRB2, CASKIN1, CTNNB1, ERBIN, HEG1, KIF3A, NECAB1, PSG9, PTPRD, RER1, SQLE, TES, TMEM39B
Column: 13293_2024_588_MOESM3_ESM.xlsx-male_blood-Unnamed_357

Genes (13): ADAMTS5, AFDN, CETN2, DDX3X, EIF4G2, GALNT6, GIGYF1, MIB1, MYL6, PSMB8, RSL1D1, STYX, TYW1
Column: 13293_2024_588_MOESM3_ESM.xlsx-male_blood-Unnamed_358

Genes (13): ACTR10, ATPAF1, COL6A3, DIAPH1, FICD, JADE3, PSMD10, PXMP4, SURF4, TNRC6A, USP21, USP37, ZNF574
Column: 13293_2024_588_MOESM3_ESM.xlsx-male_blood-Unnamed_359

Genes (13): BACE2, CDCA4, DCLRE1B, DLX2, DYNC1H1, EIF3K, GPR107, HOXB4, NCBP3, NDUFA12, PTGFRN, TEF, WDR6
Column: 13293_2024_588_MOESM3_ESM.xlsx-male_blood-Unnamed_360

Genes (13): AHNAK, CLN8, DPH1, EPHB1, FBXW8, HAPSTR1, KLF10, MNT, PTPN13, SHTN1, TRIB3, VASH1, ZNF768
Column: 13293_2024_588_MOESM3_ESM.xlsx-male_blood-Unnamed_361

Genes (13): AS3MT, CNIH4, DSC2, EPN2, FBXO28, HECTD3, MSRB2, PTX3, RAP2C, SGO2, SPOCK1, TMPO, ZNF703
Column: 13293_2024_588_MOESM3_ESM.xlsx-male_blood-Unnamed_362

Genes (13): BRSK1, DHX40, DUS1L, PHLDA3, PVALB, RACGAP1, RCAN1, SLF2, SOD2, SPEN, TM4SF4, TMEM243, TNFAIP3
Column: 13293_2024_588_MOESM3_ESM.xlsx-male_blood-Unnamed_363

Genes (13): DSP, HIC2, IKZF3, KRABD3, MYL11, PALS1, PDS5A, PPP4R3A, RAB27A, TBL1XR1, TSNAX, WNT7A, ZCCHC4
Column: 13293_2024_588_MOESM3_ESM.xlsx-male_blood-Unnamed_364

Genes (13): AXIN2, CERK, CPSF7, DIRAS3, DUSP5, EEF2K, IMPA2, LENG8, PSME4, RAB27B, STARD3NL, SYN2, TSPYL1
Column: 13293_2024_588_MOESM3_ESM.xlsx-male_blood-Unnamed_365

Genes (13): ABCA10, ACAD8, ADAM17, ARHGEF12, AUNIP, DSE, EEF2, KAT8, PHC3, PIP4K2B, RAC1, UBE2V2, ZW10
Column: 13293_2024_588_MOESM3_ESM.xlsx-male_blood-Unnamed_366

Genes (13): DCTPP1, EFNA1, MLLT6, NCAM1, NLRC3, PREX2, PSAT1, RAD51, SIGLEC9, SLIT2, TARDBP, UTRN, ZNF675
Column: 13293_2024_588_MOESM3_ESM.xlsx-male_blood-Unnamed_367

Genes (13): ATOSB, CBX6, EEF1D, ELAVL4, KCNK6, NOAZFP, RAD52, SP140L, TNPO2, TRABD, TRIB1, TXNIP, YES1
Column: 13293_2024_588_MOESM3_ESM.xlsx-male_blood-Unnamed_368

Genes (13): AMDHD2, AP1G2, CBX5, CDT1, ECEL1, EPHX1, FAM167A, KIAA0408, MTERF1, NFATC2IP, PPIL4, RAP1GAP, ZNF708
Column: 13293_2024_588_MOESM3_ESM.xlsx-male_blood-Unnamed_369

Genes (13): ANK2, CWF19L2, ERCC4, GOLGA7, HMCN1, IRF3, MRM2, RGS2, SIK2, SPTLC2, SRRM2, TMEM164, ZNF148
Column: 13293_2024_588_MOESM3_ESM.xlsx-male_blood-Unnamed_370

Genes (13): ANGEL1, BBC3, CARHSP1, CRIM1, ETV5, FAR1, KMT2B, RAC3, RORA, RPL37A, SNX25, ZKSCAN8, ZNF100
Column: 13293_2024_588_MOESM3_ESM.xlsx-male_blood-Unnamed_371

Genes (13): ACSL4, BLTP1, CCDC71L, LZTS2, MT-ND2, MTCH1, RAD23A, RPS6, SATB2, SFMBT1, TMEM186, WAPL, ZNF207
Column: 13293_2024_588_MOESM3_ESM.xlsx-male_blood-Unnamed_372

Genes (13): ADGRL3, ARHGAP19, BPTF, DSTYK, GPR3, MTG2, NCKIPSD, PFKL, RPS6KA3, TMEM25, WNT10B, ZDHHC21, ZFAND5
Column: 13293_2024_588_MOESM3_ESM.xlsx-male_blood-Unnamed_373

Genes (13): BAMBI, CBR4, CSDE1, FDFT1, GFM1, PHF2, PTP4A1, RPS8, RSRP1, SCD, TPCN1, WDPCP, ZBTB12
Column: 13293_2024_588_MOESM3_ESM.xlsx-male_blood-Unnamed_374

Genes (13): CCL1, CLIC4, DYNLL2, FGF2, ISM2, LMLN, LSM10, PLEKHO1, SELENON, SLBP, SLC38A2, TECPR1, ZNF354A
Column: 13293_2024_588_MOESM3_ESM.xlsx-male_blood-Unnamed_375

Genes (13): APOOL, CCL2, ELF1, EPSTI1, FLT1, GIPC1, KCTD12, MCRIP1, RSBN1, ST8SIA4, TSLIG3A, VTA1, ZNF8
Column: 13293_2024_588_MOESM3_ESM.xlsx-male_blood-Unnamed_376

Genes (13): ACTG1, CXCL6, FN1, INO80, L3HYPDH, LYSMD3, PIP5K1A, PPP1R12C, PTCD1, PTPA, RPL19, SF3B4, SLC71A2
Column: 13293_2024_588_MOESM3_ESM.xlsx-male_blood-Unnamed_377

Genes (13): ACVR1, DPP8, EEA1, GLUL, KMT5C, MED29, NBR1, PLEKHG3, PRELID3B, RPS3, SDC1, TMEM123, TMEM170A
Column: 13293_2024_588_MOESM3_ESM.xlsx-male_blood-Unnamed_378

Genes (13): ADARB1, DYRK3, GNB1, GPN2, MAP3K5, NBEAL2, NOL4L, PCMTD1, RNF43, SDHC, SLC38A3, TIMM13, ZNF543
Column: 13293_2024_588_MOESM3_ESM.xlsx-male_blood-Unnamed_379

Genes (13): ADD1, ADGRB2, BSDC1, CCSAP, CDK13, GOLGB1, MICB, PELP1, PIGW, RAB3C, RUVBL2, SECTM1, THAP1
Column: 13293_2024_588_MOESM3_ESM.xlsx-male_blood-Unnamed_380

Genes (13): B3GLCT, BAHCC1, DHTKD1, EIF4G3, GCNT7, GSK3B, KLHDC3, MIER3, MT2A, PARP1, SFRP1, SNX5, TMEM33
Column: 13293_2024_588_MOESM3_ESM.xlsx-male_blood-Unnamed_381

Genes (13): APPL2, BRPF3, CDC23, DHX36, FEM1A, FRMD6, HDGF, HS3ST2, NSD2, PARP4, RPL37A, SGCB, TENT5C
Column: 13293_2024_588_MOESM3_ESM.xlsx-male_blood-Unnamed_382

Genes (13): AP1B1, B4GALT3, BAIAP2L1, HK2, INTS14, JPT2, MRPL10, PRAME, PTGES3L-AARSD1, RAB12, SLC39A1, SLC6A6, STEAP3
Column: 13293_2024_588_MOESM3_ESM.xlsx-male_blood-Unnamed_383

Genes (13): ALDH1A3, C6orf163, CNNM1, DIPK1B, ELP2, FAM199X, FOXK1, HSPA2, NKIRAS2, PAX9, RAB11A, SLC9A5, WASHC5
Column: 13293_2024_588_MOESM3_ESM.xlsx-male_blood-Unnamed_384

Genes (12): AMD1, AS3MT, ATP5F1A, FBXO33, HSPA4, METTL8, NTMT1, PPP6R3, SLC30A9, SLC39A11, SNAI1, SYNJ1
Column: 13293_2024_588_MOESM3_ESM.xlsx-male_blood-Unnamed_385

Genes (12): ANPEP, DRAM1, HSPA5, ICE2, IER3, PALM2AKAP2, POLH, PYCR2, RASSF3, SNRNP70, TRIM65, ZFP14
Column: 13293_2024_588_MOESM3_ESM.xlsx-male_blood-Unnamed_386

Genes (12): HSP90AB1, LBX1, LGR4, PRP4K, RUBCN, SINHCAF, SLC7A14, SNX12, SOX9, TRIM59, TUBB, XIAP
Column: 13293_2024_588_MOESM3_ESM.xlsx-male_blood-Unnamed_387

Genes (12): AMDHD2, ARF6, BCL10, CARMIL1, CEMIP2, CHD7, KIAA1614, PTAR1, RRH, SPP1, TNC, UNC5B
Column: 13293_2024_588_MOESM3_ESM.xlsx-male_blood-Unnamed_388

Genes (12): APH1A, CORIN, HIF1AN, ID4, IRF2BP2, OGA, RPS6KA4, SLF2, SREBF2, STS, TRAF2, ZBTB8A
Column: 13293_2024_588_MOESM3_ESM.xlsx-male_blood-Unnamed_389

Genes (12): ASF1B, C6orf47, IER5, IFIT1, MGAT4B, MPZL1, RIPOR1, SFT2D2, SPINT3, VAMP7, ZFHX3, ZNF728
Column: 13293_2024_588_MOESM3_ESM.xlsx-male_blood-Unnamed_390

Genes (12): ADIRF, ATP1B1, IFNGR2, MCTP2, NDUFA13, NMI, PEDS1-UBE2V1, PRXL2A, SYT1, TNFRSF12A, TXNIP, ZNF70
Column: 13293_2024_588_MOESM3_ESM.xlsx-male_blood-Unnamed_391

Genes (12): ATP2A2, IGFBP4, KDELR3, LATS1, LIN28B, MARCHF7, NOL4L, PCDHGA6, TACC1, THEM6, ZC3HAV1, ZNF106
Column: 13293_2024_588_MOESM3_ESM.xlsx-male_blood-Unnamed_392

Genes (12): BBX, BCAT1, CFAP68, GBE1, IREB2, PDLIM1, PIM3, PRMT9, RASGRF2, SEPTIN11, TAGLN, UBR5
Column: 13293_2024_588_MOESM3_ESM.xlsx-male_blood-Unnamed_393

Genes (12): BCL3, CCDC47, ISYNA1, ITGA3, MROH1, RETREG2, SFTPB, SLC16A7, TBL1X, TMEM263, UPK1A, ZNF329
Column: 13293_2024_588_MOESM3_ESM.xlsx-male_blood-Unnamed_394

Genes (12): ALS2, BCKDHA, BCL9, CHPF2, COQ9, H2AX, ITGAV, MAP3K21, OGFOD3, PKIG, TBXA2R, VAPA
Column: 13293_2024_588_MOESM3_ESM.xlsx-male_blood-Unnamed_395

Genes (12): ATP5MC2, BMP2, ECHDC3, ENTPD7, ITGB1, NOL7, TCHH, TCOF1, TRIP12, TSPO, VPS13C, WARS1
Column: 13293_2024_588_MOESM3_ESM.xlsx-male_blood-Unnamed_396

Genes (12): ATP8B2, CNOT8, CSF3, DST, JUNB, PCLO, SNIP1, SNRK, TGFBI, TMEM131L, VPS26C, ZIC2
Column: 13293_2024_588_MOESM3_ESM.xlsx-male_blood-Unnamed_397

Genes (12): BUB1B, DPP8, JCAD, KLC1, KLHL36, PEG10, SF3B1, THY1, TRAPPC14, UBE4A, WBP4, ZNF512B
Column: 13293_2024_588_MOESM3_ESM.xlsx-male_blood-Unnamed_398

Genes (12): ANXA10, ARMH3, ATP5F1B, CA12, HEG1, KRT14, MVB12B, PSMB9, SEMA4C, SLC4A7, TK2, ZBTB3
Column: 13293_2024_588_MOESM3_ESM.xlsx-male_blood-Unnamed_399

Genes (12): ALDH3B1, BSDC1, CEP76, DDR1, KRT19, MARCHF9, MRI1, NUP155, PXMP4, RTL10, TPD52L1, XPO5
Column: 13293_2024_588_MOESM3_ESM.xlsx-male_blood-Unnamed_400

Genes (12): CACNB2, CALHM5, CALML4, CEP135, FBXL4, GABRA4, KTN1, NUFIP2, PRXL2C, RAPGEF2, SETD5, TPM2
Column: 13293_2024_588_MOESM3_ESM.xlsx-male_blood-Unnamed_401

Genes (11): CALU, CTC1, H2AC7, ITGB1BP2, LTA4H, P4HB, RBAK, TRAF3, USP34, WIPI2, ZCCHC8
Column: 13293_2024_588_MOESM3_ESM.xlsx-male_blood-Unnamed_402

Genes (11): CAPNS1, CCP110, G2E3, MAP1B, PLEKHA1, RPL22, SMOC1, SSBP2, TARS2, TRPC6, VARS1
Column: 13293_2024_588_MOESM3_ESM.xlsx-male_blood-Unnamed_403

Genes (11): AGAP3, CAPZA1, GJA9, H2AC6, MCM5, N4BP2, RPL32, SENP2, STEAP1, TSHB, ZFYVE16
Column: 13293_2024_588_MOESM3_ESM.xlsx-male_blood-Unnamed_404

Genes (11): ATP6V0A2, CCNT2, FAM222B, GPBP1L1, H2AC17, KCNH6, MAML1, MKI67, PPP2R2D, RPL36AL, TTF1
Column: 13293_2024_588_MOESM3_ESM.xlsx-male_blood-Unnamed_405

Genes (11): ASH1L, CD81, CSTPP1, FHOD1, H4C4, HM13, MLLT1, SPCS3, TOMM20, TTPA, ZNF433
Column: 13293_2024_588_MOESM3_ESM.xlsx-male_blood-Unnamed_406

Genes (11): CDC6, CLPB, EPM2AIP1, GOSR1, H4C3, KMT2E, MMP2, RPA4, UBE2D3, UBE2O, ZNF629
Column: 13293_2024_588_MOESM3_ESM.xlsx-male_blood-Unnamed_407

Genes (11): AREL1, CDC27, DUS1L, H4C8, MSN, SERTAD4, SLC25A33, TCEAL5, TRHDE, UBE3A, WHAMM
Column: 13293_2024_588_MOESM3_ESM.xlsx-male_blood-Unnamed_408

Genes (11): ARF1, CDH13, FAM32A, H4C2, MEPCE, MYO1C, SPIRE2, UGCG, XYLT2, ZBTB40, ZC3H11A
Column: 13293_2024_588_MOESM3_ESM.xlsx-male_blood-Unnamed_409

Genes (11): CANX, CDKN2B, H4C5, KIF14, KIR2DL1, MICAL3, NAP1L1, PARD6G, TM9SF3, UGT2B4, ZMAT3
Column: 13293_2024_588_MOESM3_ESM.xlsx-male_blood-Unnamed_410

Genes (11): ARPC4, CHD1, CLUL1, CNBP, H2AC11, HELZ, MTMR14, NDN, SPPL2A, TULP4, WNT2
Column: 13293_2024_588_MOESM3_ESM.xlsx-male_blood-Unnamed_411

Genes (11): ARHGEF39, CELF1, CLTC, ECPAS, GIGYF1, MED6, NDUFB5, NSMF, RALGAPB, SIGLEC9, WNT8B
Column: 13293_2024_588_MOESM3_ESM.xlsx-male_blood-Unnamed_412

Genes (10): CNP, COPS7B, ERGIC1, GBP4, GPR155, NFIL3, SH2B3, XPC, ZNF232, ZNF507
Column: 13293_2024_588_MOESM3_ESM.xlsx-male_blood-Unnamed_413

Genes (10): ACTR3, ATXN1L, CDC42SE2, CLNK, COX10, GATAD2B, NODAL, NUCKS1, SLC40A1, XPO1
Column: 13293_2024_588_MOESM3_ESM.xlsx-male_blood-Unnamed_414

Genes (10): ATG13, CSPG4, DDR2, FNDC3B, GARRE1, LRG1, NAMPT, SCAF4, TTPAL, ZFX
Column: 13293_2024_588_MOESM3_ESM.xlsx-male_blood-Unnamed_415

Genes (10): CHID1, CTCFL, CTNNA1, ENPP2, FRMPD1, MTMR9, PAFAH1B1, RBM12, ZIC3, ZNF512B
Column: 13293_2024_588_MOESM3_ESM.xlsx-male_blood-Unnamed_416

Genes (10): AGAP3, AHNAK, ASB16, CTNNB1, EIF5A, PAFAH1B2, R3HDM2, TAOK1, ZNF267, ZNF708
Column: 13293_2024_588_MOESM3_ESM.xlsx-male_blood-Unnamed_417

Genes (10): AOAH, CHAC1, CTPS1, FAM222B, IRF9, LRCH2, PCDH9, SLITRK3, WIPF2, ZNF84
Column: 13293_2024_588_MOESM3_ESM.xlsx-male_blood-Unnamed_418

Genes (10): CCBE1, DDX3X, GNPTAB, GPR35, GRAMD1A, PDE3A, PLEKHA6, SYNCRIP, TRAPPC6B, ZNF184
Column: 13293_2024_588_MOESM3_ESM.xlsx-male_blood-Unnamed_419

Genes (10): ATP13A3, DIAPH1, FBXO41, GPR146, PDGFRL, PRX, RBM14, SEMA4B, TRAPPC8, ZMYM2
Column: 13293_2024_588_MOESM3_ESM.xlsx-male_blood-Unnamed_420

Genes (10): CREBZF, DNAAF10, DYNC1LI2, EXOSC7, GPRASP1, OLFM4, PDGFRB, SAP30L, SLC46A1, ZNF236
Column: 13293_2024_588_MOESM3_ESM.xlsx-male_blood-Unnamed_421

Genes (10): ABRACL, APEX1, DSG2, EHMT1, EXOC5, ICA1L, LRP8, SERPINA1, TRAK2, ZNF146
Column: 13293_2024_588_MOESM3_ESM.xlsx-male_blood-Unnamed_422

Genes (10): CACNG8, DCTN6, DUSP6, GALR1, MALL, MPLKIP, NAA25, SERPINB9, SLC8A2, USP8
Column: 13293_2024_588_MOESM3_ESM.xlsx-male_blood-Unnamed_423

Genes (10): ALDH5A1, CIC, CPEB4, CTSB, DENND5B, EEF2, PIK3CA, SLC25A19, TNFSF13B, ZNF680
Column: 13293_2024_588_MOESM3_ESM.xlsx-male_blood-Unnamed_424

Genes (9): CCT6B, DNAJC5, EFNB2, FKBP10, P2RY11, PKD2, PPIP5K2, TFPI2, TMEM229A
Column: 13293_2024_588_MOESM3_ESM.xlsx-male_blood-Unnamed_425

Genes (10): BCORL1, CABP4, CDYL, EIF2S3, KMT2D, NFAT5, PLAT, PSD3, SLC25A28, ST3GAL1
Column: 13293_2024_588_MOESM3_ESM.xlsx-male_blood-Unnamed_426

Genes (10): CDCA3, EIF4EBP2, FMO5, MAP3K2, MAU2, PLEC, SLC7A5, SNX16, SORL1, TIGD2
Column: 13293_2024_588_MOESM3_ESM.xlsx-male_blood-Unnamed_427

Genes (10): EIF5, GIGYF1, GPSM1, MTHFD2, MXRA5, NUF2, PMP2, SDR9C7, TAF15, YWHAB
Column: 13293_2024_588_MOESM3_ESM.xlsx-male_blood-Unnamed_428

Genes (10): AEN, CYSLTR1, EMD, GJD3, MTMR11, PRRX1, RTBDN, TMEM158, USP9X, ZNF43
Column: 13293_2024_588_MOESM3_ESM.xlsx-male_blood-Unnamed_429

Genes (10): EPAS1, FAM107B, FRS2, KDM5C, NXPE1, PPM1A, RMND5A, TBC1D10B, TKTL1, WASL
Column: 13293_2024_588_MOESM3_ESM.xlsx-male_blood-Unnamed_430

Genes (10): BTAF1, EPHA4, GNPNAT1, HYAL3, MAN1A2, PRKACB, SLC43A2, SLITRK5, STK40, ZNF580
Column: 13293_2024_588_MOESM3_ESM.xlsx-male_blood-Unnamed_431

Genes (10): CNPPD1, CPSF6, EEA1, EID2B, EVC, LRCH1, OBSCN, PLEKHG2, PMPCB, PRKCA
Column: 13293_2024_588_MOESM3_ESM.xlsx-male_blood-Unnamed_432

Genes (10): ARID5B, BFSP2, CCDC71, COPB2, DNAJB4, FOXM1, NALF2, PKN1, STARD3, ZNF786
Column: 13293_2024_588_MOESM3_ESM.xlsx-male_blood-Unnamed_433

Genes (10): ARK2C, FAF1, FLNA, INTU, MAPK4, MRPL43, NOC4L, PGAM5, SLIT2, SORBS2
Column: 13293_2024_588_MOESM3_ESM.xlsx-male_blood-Unnamed_434

Genes (10): ATP13A3, CAMTA2, FUS, G0S2, KCNC3, POPDC1, PPFIA4, PPM1K, PRNP, USP38
Column: 13293_2024_588_MOESM3_ESM.xlsx-male_blood-Unnamed_435

Genes (10): COG4, DESI2, GABBR1, GCM1, GLYR1, LINGO2, PANK3, PURA, RASSF8, ZMYM4
Column: 13293_2024_588_MOESM3_ESM.xlsx-male_blood-Unnamed_436

Genes (10): DGKZ, DOK1, LMNB2, NR6A1, PGBD4, PURB, RPL26L1, THRAP3, XPOT, YRDC
Column: 13293_2024_588_MOESM3_ESM.xlsx-male_blood-Unnamed_437

Genes (10): ALDH18A1, GCNT1, HYDIN, KLF12, PIR, PPP1R15B, SDF4, TCEANC2, TSPAN2, ZYG11B
Column: 13293_2024_588_MOESM3_ESM.xlsx-male_blood-Unnamed_438

Genes (10): CDK10, EAF1, GDNF, MYO15A, PROSER2, PRPF8, RAB3B, RBM14, STK38, ZNF606
Column: 13293_2024_588_MOESM3_ESM.xlsx-male_blood-Unnamed_439

Genes (10): ARMCX1, CNOT12, GFPT1, HEXIM1, LRBA, MADD, RAC1, SESN2, TMEM151A, XRN2
Column: 13293_2024_588_MOESM3_ESM.xlsx-male_blood-Unnamed_440

Genes (10): FHOD1, GLS, PHF6, PHLDA1, PRR16, PTPRN, RAD23B, RGS20, SCIN, SLC38A9
Column: 13293_2024_588_MOESM3_ESM.xlsx-male_blood-Unnamed_441

Genes (10): BAZ2A, GNB2, HSPA4L, KDM5A, KLF7, MIDN, NCR3LG1, RTTN, SIX2, TMEM101
Column: 13293_2024_588_MOESM3_ESM.xlsx-male_blood-Unnamed_442

Genes (10): DSEL, FEV, GOLGB1, LZTS2, NSMCE2, RBBP7, SLC46A1, STC2, UNC50, ZNF652
Column: 13293_2024_588_MOESM3_ESM.xlsx-male_blood-Unnamed_443

Genes (10): CC2D1A, DHDDS, GRB10, PDE8B, RCSD1, RGS2, RHOBTB3, RILPL1, USP38, ZNF354C
Column: 13293_2024_588_MOESM3_ESM.xlsx-male_blood-Unnamed_444

Genes (10): COX7C, DDX3Y, FARP2, FNDC3A, GEMIN8, GRIN2A, LMNB2, RING1, TIMM50, ZNF283
Column: 13293_2024_588_MOESM3_ESM.xlsx-male_blood-Unnamed_445

Paper: PMC10832236 (part 6 of 9)
